Source: Rummagene, which extracts columns of genes from supplementary tables. Genes are given as human symbols even where the study used another organism, and not in the table's order.

Genes (718): KAT6B PLAG1 POLE MRTFA SIRPA CDH17 POT1 H3C2 FUBP1 BAP1 S100A7 CACNA1D RPL10 CREB3L2 SLC45A3 YWHAE TFG SMARCB1 FOXL2 ALDH2 CTNNA2 SDHB CTNND2 ERCC2 EML4 MYB REL CDK4 RPL5 TSC1 ELK4 SFRP4 MECOM SYK NRAS PDGFRA VAV1 AKT2 KMT2A TP63 TCF7L2 BCL7A IGF2BP2 SPECC1 BUB1B CHD4 NPM1 ERC1 RARA NCKIPSD EPAS1 CHIC2 RUNX1 KIAA1549 HOXA9 NUP214 DCAF12L2 ZMYM2 SND1 HOXD13 CCNB1IP1 EZH2 EWSR1 ARNT RANBP17 KDM5A CARS1 MYH9 KLK2 NUP98 AKT1 RAP1GDS1 CAMTA1 CEP89 PLCG1 PDE4DIP HOXC11 PTPRT NF1 NSD3 PTPRK MLLT10 FGFR3 CDH1 TEC LSM14A CTNND1 COL1A1 ACSL3 RHOH LRP1B KRAS CYP2C8 BTG1 MUC16 SRSF2 LMNA IL21R FHIT MLLT1 ABI1 HOXD11 BIRC3 APOBEC3B RFWD3 KNSTRN ABL2 PTPN11 MDM2 HLF CLIP1 KCNJ5 VHL GRIN2A IL2 EXT1 FLT4 TNFRSF14 DCTN1 SDHC PTK6 ZNF479 LEPROTL1 FGFR2 PTPN6 NUTM2A CD79A NCOR1 TENT5C AXIN2 ELL IRF4 TCF12 GOLGA5 RGPD3 FBXW7 BCLAF1 FCRL4 HMGA1 FUS SMAD4 BRD4 CLTC HOXC13 MED12 FOXP1 JUN ZNRF3 BARD1 TSC2 FAM135B JAK2 FGFR4 TRRAP FKBP9 CASP9 HEY1 CALR ARHGEF10L ARID1A FAM131B STAG2 NSD2 KIT LMO2 ERG SH3GL1 BCL3 ERCC5 PBX1 CARD11 EED TSHR CREB3L1 EIF1AX GPC3 GPHN SH2B3 ZMYM3 IKZF1 ARHGAP26 PAFAH1B2 ERCC4 FAS KMT2D ZRSR2 SIX1 DEK JAK1 BCL11A PAX8 ARID2 ATIC WT1 HIP1 HOXA13 ASXL2 SMAD3 TRIM27 CDK12 STK11 MEN1 ROS1 ACVR1 ATR NFKB2 H4C9 MYOD1 SSX2 JAZF1 SETBP1 TRIP11 PRRX1 KAT7 ETV5 SOX21 GATA1 BAX STAT6 MUC1 FES CD28 ETV1 MTOR ECT2L AFDN KDSR CHST11 SUFU CEBPA BRCA2 NUMA1 RET IDH1 DDIT3 GNAS RMI2 PABPC1 TP53 ROBO2 PTPRB CCNC LARP4B P2RY8 AFF3 HSP90AB1 VTI1A DDX5 FOXO4 CBFA2T3 FAT3 MSN KEAP1 ARHGEF10 KTN1 NDRG1 STAT3 RUNX1T1 GATA3 MYH11 PPM1D SOCS1 CCNE1 ARHGEF12 TBL1XR1 AFF4 MLLT3 POLG KNL1 SS18 PCM1 BCR PSIP1 RALGDS PRF1 DGCR8 CDH11 RPL22 TFEB STAT5B SPOP MB21D2 PCBP1 TET2 CSMD3 NAB2 FANCD2 NBEA RNF213 FBLN2 TRAF7 KMT2C TRB CHD2 FEV TNFAIP3 JAK3 PCSK7 LCK PTPN13 CBFB THRAP3 FH CBLB CRTC3 TAF15 RSPO2 SMARCD1 CDH10 ZEB1 TRD SF3B1 BCL6 RAC1 CNBP MUC4 HNRNPA2B1 ACKR3 SDHAF2 MLH1 CHCHD7 AR RB1 DDX10 SOX2 WIF1 CD74 LHFPL6 SRGAP3 BIRC6 SMC1A BCL2 TTL MUTYH GOPC ERBB2 PRKAR1A MYCN FOXO1 CUX1 PIK3CA CNOT3 SLC34A2 PALB2 HNF1A TAL2 NONO POU5F1 CASP8 XPA MSI2 NUTM2B TLX3 SET MGMT TRA WNK2 SETD2 H3-3A ETV4 PPFIBP1 CDKN2C FAT1 PTPRD KAT6A COL2A1 RAD51B CCR7 NOTCH2 FANCA FIP1L1 UBR5 DICER1 DDB2 TERT TNC PDGFRB CCND1 SDHD LPP NFATC2 ARHGAP5 TPR SNX29 CTNNB1 USP6 XPO1 FAT4 CDX2 STIL RPN1 ATP1A1 GNAQ MAFB SMARCA4 SBDS SMO TLX1 NTRK3 GPC5 BRIP1 RSPO3 RBM10 ATM CDC73 NSD1 APC NRG1 PAX7 LEF1 MLLT6 CRTC1 FLCN SRC BRD3 PIK3R1 PHOX2B TBX3 WAS ERCC3 PRKCB IGK AMER1 DROSHA FSTL3 PIK3CB HSP90AA1 TPM3 CLP1 BMPR1A DNAJB1 TCF3 CREBBP BLM FNBP1 TRIM33 CDKN1B LMO1 ZNF331 EPHA7 PRCC RGS7 CNTRL SMAD2 ACVR1B SMARCE1 SRSF3 PPARG NCOA1 CREB1 MNX1 DNMT3A DDX6 WWTR1 PML MAF NR4A3 ZNF384 EPS15 ANK1 SDHA CCDC6 ABL1 FANCE PTEN BRAF ATF1 IKBKB TCEA1 SGK1 NCOA4 HOXA11 SFPQ XPC EPHA3 ELN GLI1 CTCF MITF WDCP DNM2 ELF4 CCND2 BCORL1 ZBTB16 ARID1B CRNKL1 TPM4 EIF3E MTCP1 TAL1 NFKBIE TMPRSS2 ITGAV KDM6A EIF4A2 PPP2R1A LZTR1 PATZ1 TRIM24 HOOK3 EXT2 CDKN1A FGFR1 ASPSCR1 CANT1 MYD88 SETD1B MSH2 N4BP2 NACA KDM5C ALK TGFBR2 LYL1 ELF3 PREX2 CBLC SPEN FOXR1 POLQ MN1 SALL4 TFE3 ISX ERBB4 GMPS PTCH1 MSH6 KLF6 CDKN2A FOXO3 RAF1 CUL3 CD209 MYO5A FCGR2B CYSLTR2 ASXL1 DCC MAP2K4 TMEM127 ACSL6 CCND3 PBRM1 SKI NIN CD79B GATA2 MAP2K1 KDR CPEB3 NTHL1 POLD1 PWWP2A NTRK1 SHTN1 CASP3 QKI OMD MAX FLNA DAXX POU2AF1 PIERCE2 SUZ12 TNFRSF17 ITK NT5C2 FANCG ACVR2A STRN ARAF ETV6 PHF6 MDM4 FLI1 CNTNAP2 CDK6 IGL IRS4 CIC BRCA1 RAD17 CIITA RECQL4 KLF4 FAM47C DDX3X BMP5 FOXA1 PPP6C BCL10 HMGA2 PAX3 PRDM1 NCOA2 PAX5 CSF3R PTPRC EP300 MAPK1 HLA-A FANCC ZFHX3 OLIG2 RAD21 SSX4 MAP2K2 PER1 CEP43 DDR2 BAZ1A IDH2 CBL KIF5B RABEP1 AKAP9 ID3 CNBD1 CD274 A1CF NUTM1 NOTCH1 USP8 BCL9L MAP3K13 EGFR NBN ESR1 EZR HRAS IL7R HIF1A MET SDC4 PMS2 H3-3B ZCCHC8 SOX9 CRLF2 CLTCL1 GNA11 PMS1 PRDM16 SSX1 ZNF521 USP44 AKT3 PRDM2 NCOR2 NF2 FLT3 U2AF1 CXCR4 GRM3 PDGFB CHEK2 BCL11B BCOR PRKACA NFE2L2 MAML2 MYCL PICALM FBXO11 STAG1 PIM1 TCL1A MLF1 MYC EBF1 B2M ATRX PDCD1LG2 AXIN1 COX6C RNF43 ZNF429 ATP2B3 LCP1 RANBP2 LIFR SS18L1 IL6ST MAP3K1 DNMT1 BCL9 RBM15 ETNK1 CYLD GAS7 FEN1 BCL2L12 FANCF BTK AFF1 TOP1 ERBB3 SIX2 MLLT11 IGH TFPT COL3A1 CSF1R HERPUD1 MPL WRN RHOA NKX2-1 LRIG3 TFRC TET1 PRPF40B MALT1 NFIB LASP1 CCR4
Column: 12859_2024_5662_MOESM2_ESM.xlsx-Sheet1-Additional_file_2_The_list_of_Cancer_Genes_Census_CGC_and_Network_of_Cancer_Genes_NCG

Genes (263): BATF2 E2F1 SFPQ MAP3K3 FLNA SREBF2 RARA RPP40 HSP90AB1 BYSL PSMD9 NUMA1 ACTB CRNKL1 INO80 CEP72 ERBB2 FLNB MAGOH SMAD1 MTX1 RPA3 NAP1L1 SIRT1 CDK2 RHOA SRC FTL VAPA IKZF1 FOXO1 LYN OBSL1 HAUS6 BCL2L1 HNRNPU PHB1 CANX YWHAG CDC5L SUZ12 KDM1A KAT2B ARAP1 TRAPPC3 CASP8 TNFSF13B GRB2 AKT1 UBC CUL5 SYK EFTUD2 PGM1 RPS2 HNRNPA1 ACTG1 WWOX UBQLN2 HLA-C PABPC4 SIN3A RPA2 MAP4 BMAL1 KRT16 TIAL1 CSNK2A1 TBP HSP90AA1 TCP1 CHCHD10 SYNPO RELB GSK3B KLC3 EIF3A MCM2 PCM1 CREB1 CAV1 FGR HLA-B RIPK2 RUVBL1 NCK1 UBE3A CEP43 FOXO4 HDAC3 CTBP1 NEK6 HSPA8 HMGXB4 EGFR NUCLEOLIN UCHL5 RPS14 KAT2A EEF1A1 SPRTN RPL4 JUN HDAC2 MYC USP7 HNRNPC MRPL38 RPA1 NES HDAC1 CHFR BCL6 CEP128 HDGF ITCH RNPS1 RPL6 XRCC6 TPR CFL1 TOPORS CUL3 PSMB6 PSMC3 RPS4X ERBB3 DDX23 SCML2 MAPK14 ATIC NUP153 RPL23 PPP2CA RBBP4 PSMD1 SMAD4 FOXO3 KLF4 RPL18 MED14 COPS6 H1-2 NOS3 HDAC6 NBN RPS20 PIK3R1 SNW1 SORBS3 SMAD3 MRPL42 ESR1 RELA SF3B2 SF1 ILF3 RPS6KA3 HNRNPL NFKB2 SNRPD3 PON2 PIAS1 MAP1B OPA1 TFAM LGALS9 PLD1 DRD4 KARS1 CDC50A PSMA6 ITGB1 APC ARRB2 BRCA1 CUL1 CUL7 MAPK1 DCN DCLRE1C CTNNA1 NXF1 PMS2 SQSTM1 TUBG1 STX1A EEF1G OXCT1 KPNB1 PTK2 DDX3X RAD17 CSNK2A2 EWSR1 SMAD2 LUZP1 LTBR DOCK1 PRKDC ILF2 SMARCB1 PRPF8 ANKRA2 RPS6KB2 YWHAZ PHGDH PRKAR2B IGF2R SP1 CASP3 LMNA ERG MRPL13 RRM1 HNRNPR CHD4 CCNC CDKN2AIP SMG7 SKP1 RPL9 SVIL KLC4 GTF2F1 TRRAP ABL1 UBE2D3 MAPK3 HNRNPM MYLK E2F4 KDM5A RBMX SYNCRIP PSMB4 U2SURP EMD XRCC5 KCNB1 SH3KBP1 XPO1 RNF2 COQ9 MED23 IFI16 IQCB1 TCF4 CCR3 HDAC5 IQGAP1 MACROH2A1 TRAF2 PTPN5 MTOR CAPZB FN1 TRA2A TPM3 KRT31 OS9 TICAM1 HNRNPH2
Column: 12859_2024_5662_MOESM4_ESM.xlsx-Sheet1-Additional_file_4_The_identified_rare_driver_genes

Genes (191): HSP90AA1 ORC2 LMO4 TUBB POLR2B HDAC5 USP8 YWHAQ G6PD ATF6 PPP2R5A CUL3 CRKL KIF5B RPRD1B MED1 BCL2 AKT1 DCTN1 SART1 PON2 PPP1CC IFI16 TCF12 RFX3 DDX24 PITX2 PCNA DDB1 PHB1 RPL31 PRKCA PSMD6 HOXA1 CDK2 HSP90AB1 PRPF19 SLC25A5 ENO2 ATP2B4 SNW1 LYN NANOG HMGB1 FMR1 RPA1 ANKRA2 STAT1 CEP43 KAT5 CCDC8 CDX2 EIF6 YWHAB SRPK2 RUVBL1 UBB PSAP NEFM CUL5 EPB41L2 RBM39 HNRNPA0 VDAC1 FOXO1 VIM ATP5F1A CHUK MAPK8 VCP RPS3 APP EIF4A3 OFD1 UBC SLC25A12 CDYL AURKA SRSF6 ITCH SIRT1 YEATS2 XPO1 CDKN1A MORF4L2 UBE2L3 FYN PML SKP2 KLC3 HDAC2 TUBG1 DNAJC7 BRCA1 HSPA5 GRB2 PSMD3 TRAPPC3 ATP1A1 YWHAE SF3A1 TCF3 XRCC6 MLLT6 AIMP2 TRA2B EZH2 FHL5 CSNK2A2 HMGB2 RELA NFKBIB ALG2 ATP6V0D1 PAIP1 RPS6KA3 NR5A2 RPAP1 SNRPN ATP6V1A HNRNPK EFTUD2 MACROH2A2 MDM2 SMAD3 RNF2 ERF CSNK2A1 PSMB6 TBK1 RPL35 PSMF1 TRAF6 BTF3 NFKB1 SOX2 H3-4 SENP3 MAPKAPK3 DMAP1 TERF2 KDM1A SEC23A BIN1 PRKACA INPPL1 CDC5L CDK7 SMAD7 TBL1XR1 MCM2 UBE2I ACTB ASNS POLR2A SIRT7 TUBA1C BTRC HDAC7 YWHAZ HDAC1 MED20 DBP RPA2 VDR HAUS8 COQ9 CLK1 EEF1A1 CDK4 USP14 L3MBTL1 DFFA CLTC PTK2 SRSF7 MAP3K3 NFKB2 RBM14 ACTA1 TUBGCP2 ERCC3 PSMC5 CUL7 WDR5 CRK SNRPD2 GTSE1 SP1 KRT16 NFATC1
Column: 12859_2024_5662_MOESM4_ESM.xlsx-Sheet1-Unnamed_1

Genes (218): PSMD14 RPS3 BMI1 PRKCZ RAD23B CEP135 MARK4 ENO1 PSMD8 BRCA1 NCOA3 RAB5C RPS19 BCLAF1 RPL22 CPSF6 PTBP1 NPM1 RPS5 MEN1 PSMA1 PIN1 PRKAB1 CAPZB CTBP1 RAD21 XRCC5 SMARCAD1 CCT5 SP100 PAN2 CUL1 RNF2 ELK1 SRRM2 PABPN1 OFD1 MAPK1 SUZ12 CUL3 KRT18 VAV1 PSME3 UBE3A SUV39H1 PHGDH MDC1 YWHAZ TECR RPL4 CSNK2A1 IQGAP1 TOP2B HNRNPK CRY1 GAPDH TFRC SMAD2 RPA1 TPR YWHAB SMAD3 ARAP1 CSNK2A2 CKS1B RPLP0 EIF2S1 CPAP PRKCB DDX23 SNW1 TCERG1 SPIN1 EPAS1 CTDP1 CDK9 RC3H1 MIB1 PRKCD TUBG1 HSF2BP MPG BUB1B EFTUD2 LIMK1 CIAO1 MPHOSPH6 NFATC1 NUP98 TOP2A CHEK1 GTF2B RBM14 USP11 GTPBP4 RPL37A ARRB2 ACTB BTK TARDBP TOP1 HNRNPF SIRT7 SHC1 SMARCB1 MKNK1 CUL5 NIN XPO1 MSN PSMD11 COPS5 PSMC4 FN1 CDC42 MCM2 NUCLEOLIN USP2 EED RBL2 RARA UBE2I NCOA1 MAPK8 GSK3B KAT5 WDR12 RPRD1A YWHAE NOP58 PPP2R1A TUBA4A NUTF2 EZH2 DDX1 PXN SMC3 RRP12 CUL2 RBM39 NCOA2 ACTN1 SH3KBP1 CDC5L TBP SUPT16H NOP56 HNRNPR SIRT1 IRS1 CUL7 U2AF2 YY1 HNRNPU CCNB1 MYC CDT1 CTNNB1 PIK3R1 NEDD8 DYNLL1 PRKACA H2AC4 CCNE1 SRC HSPH1 CEBPB MSH6 CDC6 DNMT3B DAXX SKP2 RUVBL2 ARNT IGF1R POLR2A SRPK2 MMS19 TUBA1A HDAC6 DNMT3A HNRNPA2B1 RFC5 EIF4B RELA PABPC1 SPTBN1 SET ILF2 VDR ATM MAX KDM1A NEDD4 HSP90AA1 FLNB DHX9 ANLN HNRNPM MCM5 DDX27 PIAS2 SF3B1 SMC1A GNAI3 ESR1 KPNB1 HSP90AB1 FUS HSPA8 UBB NLK UBC MET HNRNPA1 MYOD1 SMAD1 APP
Column: 12859_2024_5662_MOESM4_ESM.xlsx-Sheet1-Unnamed_2

Genes (32): LCK UBC RPGRIP1L NANOG HSPD1 SMAD3 IKBKE HNRNPU SRC BRCA1 SIN3A CDKN1A ARAP1 HSP90AA1 MCM2 SMARCA4 PRKDC SMARCB1 MED16 IRS1 CTNNB1 TOMM40 KDM1A IFI16 SH3KBP1 SFPQ HSPA8 CD55 SIRT1 CUL7 FBXW7 CREBBP
Column: 12859_2024_5662_MOESM4_ESM.xlsx-Sheet1-Unnamed_3

Genes (192): RUNX3 CTCF NOTCH1 CCT4 TRAF4 DAB2 HNRNPU UBE2E2 ANKRA2 ASNS ZC3H3 MAPK3 FASN PRP4K DDX28 ORC2 FUS NOC4L HNRNPM HNRNPH1 RAP1GAP ABL1 VDR RBM25 PTPN5 NONO TRAF6 RSL1D1 MATR3 NXF1 ACTN4 RANGAP1 PSMB7 IKBKG BARD1 RPA2 SNW1 RAN XPO1 MED12 SMAD4 PXN OFD1 HIPK2 NCOR1 CCNA1 ERBB2 RAC1 CYFIP1 ECHS1 CDC5L VCP BRCA1 SYT1 GEMIN4 KAT5 PSMA3 AR SVIL ZEB2 ANAPC7 FBXW11 PPP2R1A RELA COPS7A NCOA6 SMARCC1 ACTG1 SIRT7 SRRM1 MGA HSPA8 FTL TNFAIP3 CAND1 CASK CDK2 WDR77 LMNA FTSJ3 TP53 NFKBIB RPL18 APC CTNND1 IQGAP1 MED15 DMAP1 ATP5F1B CFL1 DDB1 EGFR CEP290 H2AZ2 KIF11 SLC25A3 EZH2 SMC1A MCM7 PRKACA HGS HNRNPA0 POLH HAUS8 CAPZA2 ILF2 CNOT1 ATIC HDAC1 CLINT1 HSP90AB1 ARAP1 RBPJ TNFRSF1A DAXX RPLP0 LTBR DDX27 GRB2 PML DISC1 UBC HSPA5 PHF21A PTPN11 SYNCRIP MED6 NR4A1 ATP5F1A IPO5 U2AF2 NUMA1 CSNK1A1 DNMT3A SRSF5 AP3D1 ESR2 PFDN4 CDKN1A ITGB1 ERBB3 SH3KBP1 ESR1 FOXS1 SRC HNRNPUL2 SMARCB1 MED13 PSEN2 ACTR8 ERCC8 PRPF19 RPS13 ATF4 NOC2L CAPZA1 PSAT1 XPO7 SYK PSMD6 ATM HDAC7 TUBB EEF1A1 SRP68 YWHAE GSN KIF14 RPA3 DDX24 MAP3K3 TOP2A RPL4 UBAP2L SHC1 UBL4A ILF3 NCOR2 MYO1C HTT RUVBL2 CUL3 VCAM1 NUP98 SNRPB DNMT1 XRCC5 FBXW7 UBB COPS5 XAB2 NFKB1
Column: 12859_2024_5662_MOESM4_ESM.xlsx-Sheet1-Unnamed_4

Genes (82): MAPK14 JAK1 HDAC5 CEP43 TRIM28 HNRNPU SNRNP70 ATF6 ATP5F1A CDC5L UBA2 SFPQ MAP3K7 RPL37A DHX9 SUZ12 HDAC6 IL6ST RUVBL2 PML GSK3B ARRB1 EPAS1 DRD4 SMAD3 TUBB4B YEATS4 NTRK1 RPL26L1 NR3C1 UPF1 TUBA1B SYNPO PARD6B APP VCP SH3KBP1 ERBB2 RBM28 ATM TSR1 STAT5A ESR1 TP53 TNFAIP3 CASP3 HNRNPC CUL3 CUL1 PLK1 IRS1 CLTC NEDD4 PRKACA HNRNPAB RPS2 RELA ACTB TERF1 XPO1 H3C1 NFKB2 RIF1 GAB2 BRCA1 H2BC21 SMARCC1 NOTCH1 AP3M1 LYN EIF2S1 MATR3 ABL1 FBXO6 RPL11 LRRK2 ARAP1 SMARCB1 SMAD4 VHL HLA-B BAG6
Column: 12859_2024_5662_MOESM4_ESM.xlsx-Sheet1-Unnamed_5

Genes (161): PLD2 XPO1 TCF3 AHI1 EAF1 TRRAP STK11 TRIM28 ULK1 WEE1 MATR3 YWHAE TRIM27 CCNB1 BRCA1 RPL4 ARRB2 MAPK7 KRT40 SHC1 HNRNPM CUL1 PIN1 CUL7 CCT5 HSPA8 GNL3L PRKCQ MAPK14 RBM39 DDIT3 TFAP4 YWHAZ CLTC LYN NINL RELA CEP63 DDX1 SNW1 IVNS1ABP MAPK9 TRAPPC3 CANX NCOA3 CSNK2A1 HSPA5 ATP5F1B PSMG2 UBC KPNA1 TUBA1C TRAF6 RNF2 HSP90AA1 CCNA2 RIPK2 STAT3 XRCC6 HNRNPD MAPT SRC UCHL5 SKP2 NRP1 HNRNPA1 SEC24C PCM1 PAK1 CDC5L NDUFA13 SKP1 MAPK1 COPS6 CDKN1A CREBBP TUBG1 PUF60 CUL3 SH3KBP1 MAP3K1 TPR TSG101 NELFB MAPKAPK2 MAP3K7 CTBP1 TRIM21 PCNA PSMB5 MDM2 RPL5 JUN MAP2K1 KAT2B NBN CDK2 YWHAH RASA1 CEP57 NXF1 CEBPE APP KAT2A CHUK FTSJ3 RPL23A ATP1B3 AP1B1 CUL4A E2F1 MED29 HDAC3 ACTR3 YBX1 CGN VCAM1 NOS2 IRF1 NCOA1 NDEL1 PARP1 EEF1A1 HSP90AB1 H1-2 MCM7 FBXW11 UBE3A TUBA1B CCT4 VCP EXOC3 GSK3A CTR9 LCK TBP ARAP1 DCTN1 RPS23 ABL1 RBPJ DDX56 KRAS TUBGCP3 NOTCH1 PLD1 VAPA PRKD1 NEDD4 RUVBL1 XRCC5 MCM2 NTRK1 HDAC1 PPP2CB SMAD3 SRRM2 EGFR MRPS27 IKBKB RAD51D
Column: 12859_2024_5662_MOESM4_ESM.xlsx-Sheet1-Unnamed_6

Genes (230): VCP ARRB2 TCF4 CTNNA1 XPO1 HLA-DPA1 TRAF6 AKT1 CUL3 BRD2 SUPT16H HDAC2 TBL1XR1 CASP3 HNRNPD CDC5L EAF2 CDKN2A COPS3 MAPK3 EZH2 MPHOSPH9 RNF2 BRCA1 COQ6 LMNA ARAP1 PAIP1 SNRPA ACTB SMC4 SKP2 TP63 GTF2F1 TRIM27 CDK1 TCERG1 BCL2 DBN1 RBBP4 RPL5 PPP2R1A SMARCC1 PHB2 HNRNPL COPS5 CENPI STAT6 TYROBP HSPA5 HDAC6 XRCC5 PSMB1 NOP2 IPO5 FOXO1 NUP62 MAPK14 VAV1 CSNK2B ANAPC1 MTA2 PSEN1 TTF2 U2AF2 CXXC1 HNRNPU RPS26 AP2B1 LYN CIAO1 PHC1 XPC NAP1L1 CBX6 APC PRKCD IGF1R NOL6 KDM1A CUL2 SENP3 HNRNPR HDAC5 SYK CCT4 FOXM1 RANGAP1 AFAP1 IGF2BP1 HNRNPM UCHL5 TADA2A AHR EEF1A1 HDAC11 SIRT1 STAT5A NPM1 SMAD5 EEF1A2 ELAVL1 EIF4A1 SMAD4 TSC2 TUBG1 DIS3 STAT3 MED14 RPLP0 CDK13 SQSTM1 MYO19 EMD CUL7 SRC MCM2 CTBP1 ABCE1 CBX3 IKBKB UBE2D3 FOXK1 HGS TRAF2 IVNS1ABP CBX8 NUP43 KPNA1 SMARCE1 MAP3K3 TFAP2C JUP UBQLN1 ATP5F1B MSN BACE1 DTL RAB5C IFI16 SNRNP70 CUL4B SMARCC2 ATP2A2 PIK3R1 BCL2L11 LCK MAGOH NOTCH1 NFKB1 RPL22 SNRPD3 KRT40 PSMC4 SH3KBP1 CREB1 PSMD4 PPP1CA SKP1 CGN ACO2 CDC27 NFATC1 SUPT5H NTRK1 WDR5 TUBB PTPN5 NDUFA12 COPS2 CSNK2A1 XRCC6 ILF3 EIF3A SKI MRPL17 BTN2A1 DDX3X HNRNPF XIAP DHX9 APP TBP THRA NFRKB CD55 UBC AR JAK1 ILF2 TSR1 MAPK1 SMARCD2 FUBP1 FYN UBE2D1 MEN1 SH3GL2 RPA2 PCM1 PIGS THOC2 CUL1 UBB RARB GRB2 CAMKK1 PSMD3 ABL1 PRPF4 RIPK1 TFAP4 SRGAP2 YWHAZ YWHAG RPA1 SNRPB2 HSP90AA1 HNRNPA1 ESR2 H2BC21 MYC PXN HADHA XPOT CNOT12 EGLN2 SYNCRIP MRPL18 ITGB1
Column: 12859_2024_5662_MOESM4_ESM.xlsx-Sheet1-Unnamed_7

Genes (208): TLE5 TBK1 LYAR GSK3B HLA-B CD4 MTA2 CD2BP2 PCM1 SKP2 NFATC1 IKBKE CEP57 EEF1A1 RPA2 PMS2 KRT40 CD55 CCT7 SNRPD1 RPL14 LCK TUBA1A SYNCRIP RPA1 PSMD3 ATP5F1A SKA1 SART1 HDAC3 POLR2A NUCLEOLIN SMARCC2 FOXK2 ERG TIMM50 BUB3 PPIB ABL1 CTR9 SUZ12 PIAS2 PLRG1 HNRNPA2B1 HNRNPU AURKA MRPL21 RC3H1 CDC5L XPO5 ILF2 PRKCA CUL2 MYC PRPF8 HDAC1 TRA2A RAD9A PSMC4 HSP90AA1 FBH1 DHX9 SMAD2 CSNK1A1 PML RBM8A MRPL11 DDX6 CLTC MCM5 CUL1 CEBPB TUBB DRD4 CPAP SNRPA HMGB1 LYN LMNA MYO1C DCUN1D1 NCOA3 USP7 PTPN11 CASP8 NF2 XRCC5 MYCN EMD SEC24D NXF1 YWHAQ HNRNPA1 XAB2 PXN XPO1 SMARCAD1 HSP90AB1 U2AF2 AFG3L2 CSNK2A1 SP1 PTPN5 MLH1 SIN3A TAF6 MCM2 CCNC KAT2B RPS19 EGFR UBC RPL23A PRPF19 MRPS9 EIF2S1 SNW1 STAT5A AKAP8 LTBR CTBP1 SMAD3 SMAD9 TRAF6 SF3A2 PSMD6 H2BC21 RBM4 RPL5 TUBA1C DHX15 SRGAP2 ATM BARD1 SKP1 ABLIM1 HSPD1 WRN MAPK9 CEP72 ANKRA2 CEP70 VCP CDT1 HNRNPR IKBKB MATR3 SNRNP70 CCNA2 IFI16 ERBB2 TUBGCP4 SMARCA5 RELA MAPK3 PSMB4 UBQLN1 NUP214 RPL7A CDC20 NOP2 PSMC6 TAF5 SMARCD1 ACTB TRIM28 EZH2 REL RBM39 H2AX MCM3 EEF1D SNRPB CAND1 HSPB1 CEP250 CUL7 RPS26 FYN SNRPD3 SDHB YWHAE YWHAB SF1 DCTN1 HSPA1L COPS5 TRAF2 HGS TBXA2R PARP1 UBB VHL SUPT5H KRT13 XRCC6 HSPA5 PRPF4 PRKAR1A RPS2 PAXIP1 PSMD11 EFTUD2 CBLB RBBP7 RFC1 PSMC2 RPLP0
Column: 12859_2024_5662_MOESM4_ESM.xlsx-Sheet1-Unnamed_8

Genes (133): LMNA NCKAP1 SMAD2 CDC27 CCNB1 SRSF1 MSH6 CDKN1B TRMT6 SF3B1 SSH2 LYAR JUN RPL7 EGR1 PAN2 YWHAH MAP3K7 PRKCA EPS15 HSPA8 LMAN1 RAB5C HDAC6 TUBG1 MCM3 SEC23A NOD1 NCOR1 NFKB1 SMURF2 SNW1 UBE2I FBXW11 PPM1G CDH1 THOC5 CREBBP NUCLEOLIN XRCC1 CUL3 ESF1 UBC AP1B1 NUP107 DHX9 STAT5A DEK KIF20A RPA2 KAT5 AP2B1 CUL7 SP1 CSNK2A1 TUBGCP3 XRCC5 HNRNPA1 CLTC SMARCC2 GATAD2B UTP18 BYSL HSP90AB1 SMARCA2 CDC20 SMAD4 SF1 VAPA GRB2 AKT1 HNRNPR FLNB TOP1 CAPZB PML LTBR ATF2 DDX24 STAU1 DDX17 BRCA1 CIITA GTF2B PRPF8 KRT5 APC DDX5 FLNA CBX5 SHC1 HSPA9 MYH9 MPHOSPH10 BRAF TNK2 FBL HSP90AA1 PSMC5 SIRT7 IFI16 RELA EP300 TRIM28 IRF9 TERF2 VCP CAMK2D RAC1 PSME3 PRPF3 HDAC3 SUMO1 MED23 RPA1 SNRPN ANLN PSMD5 TRAF2 SYNCRIP CEP89 UBB LBR XRCC6 MCM2 EGFR POLR2B PPP1CA FBXO6 NFATC2 SYK ABL1 CSNK2A2
Column: 12859_2024_5662_MOESM4_ESM.xlsx-Sheet1-Unnamed_9

Genes (93): RARA SF3A1 AHNAK MAP3K3 INPPL1 UQCRC2 SRC HIF1A TPM3 EEF1A1 ADAR HDAC5 YWHAG TP53 KEAP1 HSPA5 OFD1 MAP3K1 SYNCRIP CORO2A CDC42 BTRC DYNLL1 DERL1 DDX5 FGR MCM2 MED6 NUCLEOLIN RNF2 VDAC3 SMAD9 MYC PLEC CBX2 SOX2 SNRNP70 CEP192 FOXM1 UPF1 CEP152 YWHAE SRRM2 PHGDH DRD4 CDC5L ARHGEF2 RCC1 JAK2 U2AF2 HSPA8 MATR3 FN1 ARHGEF7 ATM NFATC1 HNF4A EXOSC10 AKT1 CREBBP BRCA1 MAPRE1 CUL3 DBN1 ABL1 KRR1 SP1 VCL PRMT2 EED LIG4 SMARCA4 MED9 TOP2A MED23 VCP SRSF5 ETS1 CCNT1 TRAF1 ESR1 UBC HSP90AA1 SPTBN1 SYK EIF3L STAT6 ACTB PTEN PRDX1 SLC25A12 CHEK1 CAND1
Column: 12859_2024_5662_MOESM4_ESM.xlsx-Sheet1-Unnamed_10

Genes (72): RPL5 NUCLEOLIN MAPRE1 MLH1 RPA1 NAP1L1 HAUS6 RPA3 DARS1 ACTG1 RPA2 TRAF6 CEP70 RAF1 PTGES3 STAU1 CANX VHL ALYREF BHLHE40 UBE2I SNW1 MATR3 AKT1 MAPK14 TIMM50 RAN PSMA3 PLK1 POU5F1 PFDN5 KAT5 ECH1 CSNK2A2 RPS3A MAP2K1 RXRA RNPS1 BIRC2 PXN CIAO1 CCT4 GRB2 RAD51 NPM1 PSMB5 SP1 RNF2 VAPA CSNK2A1 SIRT7 ATP5F1B ATF2 PSMC2 HDAC1 LRRC49 AURKA GTSE1 UBC HSPA1L DAXX KPNA1 IKBKG TUBB IKBKE HDAC2 SMAD4 AURKB SMAD2 LMNA MDM2 H2AZ1
Column: 12859_2024_5662_MOESM4_ESM.xlsx-Sheet1-Unnamed_11

Genes (42): HDAC2 ACTB IQCB1 RELA PTPN5 MED23 RPS26 HDAC6 DCN CUL1 RBPJ IGF2R SYNPO C1QBP SH3KBP1 MAP4 XRCC5 RPA1 TBP IGF2 HLA-C HDAC1 IFI16 HLA-B ARAP1 MAPK3 PCNA CEP72 UBB PHB1 HNRNPM COPS5 SNW1 KAT2B SVIL CDK2 KPNB1 CUL7 PRKDC GTF2F1 YWHAZ FN1
Column: 12859_2024_5662_MOESM6_ESM.xlsx-Sheet1-Additional_file_6_The_42_potentially_novel_driver_genes

Genes (13): CDK2 SQSTM1 ACTB NES XRCC6 MED23 SNW1 GSK3B KAT2B SH3KBP1 PTK2 SIN3A SP1
Column: 12859_2024_5662_MOESM7_ESM.xlsx-direct_driver_gene-gene_name

Genes (6): RBPJ SIN3A CDK2 SH3KBP1 HNRNPM SP1
Column: 12859_2024_5662_MOESM7_ESM.xlsx-induced_driver_gene-gene_name

Genes (9): GSK3B CDK2 SH3KBP1 NES MED23 KAT2B RBPJ C1QBP SNW1
Column: 12859_2024_5662_MOESM7_ESM.xlsx-target_driver_gene-gene_name

Paper: PMC10804660
